Gene lists read by software from the paper's tables and supplementary files (Rummagene). Names were converted to human gene symbols, whatever the organism studied; row order is not kept.

Genes (7): WHRN, LOXHD1, TMC1, LHFPL5, PIEZO1, BAIAP2L2, TMC2
Column: ijms-26-02223.nxml-Table_1-Interacting_Proteins

Paper: PMC11900603
